Paper: PMC7083894
Source: Rummagene, which extracts columns of genes from supplementary tables. Genes are given as human symbols even where the study used another organism, and not in the table's order.

Column: 41598_2020_61903_MOESM1_ESM.docx-4-Table_S5_36_up_regulated_DEGs_related_to_cardiovascular_diseases_in_STEMI_patients_Gene_symbol_Ensembl_ID_Gene_name_Log2_fold_change_P_value
Caption: was associated with all three subsets of ILC increases, and hs-CRP was associated with ILC**1**  Supplementary Materials
Genes (31): TNF, LMNA, CASP9, FAM131A, SDC4, PDGFA, EMD, NFKB1, HLA-DOA, NFE2L2, HMOX1, TGFB1, RAC3, SRC, VCAM1, MAPK7, IFNG, GSTT1, MMP9, VEGFA, HLA-DRB5, ICAM1, HLA-DRB1, HSP90AA1, HLA-DQA2, JUP, SLC38A12, ABL1, RSPH10B2, SQSTM1, PHLDB2
